Gene lists read by software from the paper's tables and supplementary files (Rummagene). Names were converted to human gene symbols, whatever the organism studied; row order is not kept.

Genes (14): CCL2 CXCL10 IL10 IL13 IL15 IL17A IL1RN IL2 IL4 IL5 IL6 IL7 IL9 VEGFA
Column: v1.xml-Table_1-Metrics

Paper: PMC4470375
